Paper: PMC12447924
Gene lists read by software from the paper's tables and supplementary files (Rummagene). Names were converted to human gene symbols, whatever the organism studied; row order is not kept.

Column: v1.xml-Table_2-Primary_Antibody
Genes (9): POU3F4, TUBB3, OTOR, PAX8, MYO7A, PAX2, CDH1, SOX10, SOX2
